Paper: PMC5838337
Gene lists read by software from the paper's tables and supplementary files (Rummagene). Names were converted to human gene symbols, whatever the organism studied; row order is not kept.

Column: ajas-31-3-327.nxml--Gene
Caption: In the current study, we collected carcass weight from and genotyped **2**  Summary of significant SNPs (p<0.001) associated with carcass weight in 220 Hanwoo cattle using the dominant model-SORCS1GPA33PREX2ADAMTS12FAM19A1SWT1AKAP9
Genes (7): ADAMTS12, AKAP9, GPA33, PREX2, SORCS1, SWT1, TAFA1
